Paper: PMC11949033
Source: Rummagene, which extracts columns of genes from supplementary tables. Genes are given as human symbols even where the study used another organism, and not in the table's order.

Column: jciinsight-10-187008-s252.xlsx-Canella_DEG_PapPC2-genes
Genes (1028): AAK1, ABCC4, ABLIM1, ABTB2, ACADVL, ACTB, ACTG1, ACTN4, ACTR2, ADAM10, ADD1, ADGRF1, ADGRG1, ADIRF, ADK, AFDN, AFF1, AFF4, AFMID, AGFG2, AGRN, AHI1, AHNAK, AIF1L, AKAP12, AKAP13, AKAP9, AKR1B1, AKR1C1, AKT3, ALDH1A3, AMBRA1, AMFR, ANAPC16, ANK3, ANKRD11, ANKRD12, ANKRD17, ANO6, ANXA11, ANXA2, ANXA4, AOC1, APLP2, APOO, APP, AQP2, AQP3, ARB2A, ARF1, ARFGEF1, ARG2, ARGLU1, ARHGAP29, ARHGAP5, ARHGEF12, ARID1B, ARID4B, ARIH1, ARL15, ARL6IP4, ARLN, ARPC1B, ARPC2, ARPC3, ASAH1, ASH1L, ASPH, ATF6, ATP11B, ATP13A3, ATP1A1, ATP1B1, ATP1B3, ATP5F1B, ATP5F1D, ATP5F1E, ATP5IF1, ATP5MC2, ATP5MC3, ATP5ME, ATP5MG, ATP5MJ, ATP5MK, ATP5PF, ATP6AP1, ATP6V0B, ATP6V0E1, ATP6V1A, ATP6V1F, ATP6V1G1, ATRX, ATXN10, AUTS2, B2M, B4GALT1, BAG1, BAIAP2L1, BAZ2B, BBLN, BBX, BCAM, BCAP31, BCAS3, BCL6, BCLAF1, BEX3, BICC1, BIRC6, BLTP1, BMPR1B, BMPR2, BNIP3L, BPTF, BRAF, BRI3, BRWD1, BSG, BTF3, BTG1, BTG2, C12orf75, CADM1, CADPS2, CALM1, CALR, CAMK2N1, CAMKMT, CAMTA1, CANX, CAP1, CAPG, CAPN1, CAPN8, CAPNS1, CAPS, CAPZA1, CAPZA2, CARMIL1, CAST, CAT, CBX5, CCDC91, CCNI, CCNY, CCPG1, CD151, CD164, CD24, CD2AP, CD46, CD63, CD74, CD81, CD82, CD9, CDC42, CDC42BPA, CDC42BPB, CDC42SE2, CDC50A, CDH1, CDH16, CDKAL1, CEBPD, CELF1, CFL1, CFLAR, CHCHD2, CHCHD3, CHD3, CHD9, CHMP5, CHPT1, CIRBP, CLCN3, CLDN4, CLDN8, CLIC1, CLINT1, CLMN, CLTA, CLTC, CLU, CNDP2, COBLL1, COL4A3, COL4A4, COMMD6, COMT, COX17, COX4I1, COX5B, COX6A1, COX6B1, COX6C, COX7A2, COX7B, COX7C, COXFA4, CPEB4, CREM, CRIM1, CRYAB, CRYBG1, CSDE1, CSNK1A1, CST3, CSTB, CTNNA1, CTNND1, CTSB, CTSD, CTSH, CTTN, CUL3, CUTA, CUX1, CYB5A, CYBA, CYFIP2, CYRIB, CYSTM1, DAD1, DAP, DAPK1, DAZAP2, DBI, DCN, DDAH1, DDIT4, DDX17, DDX24, DDX3X, DDX5, DEFB1, DGKH, DHFR, DHRS7, DLG1, DMKN, DOCK1, DOCK9, DST, DSTN, DUSP1, DYNLL1, DYNLRB1, DYNLT1, ECHS1, EDF1, EEF1A1, EEF1B2, EEF1D, EEF1G, EEF2, EEIG1, EFCAB14, EFNA5, EGFR, EGR1, EHF, EHMT1, EID1, EIF1, EIF3A, EIF4A2, EIF4B, EIF4G2, EIF4G3, EIF5, EIF5B, ELF1, ELF2, ELF3, ELF5, ELL2, ELOB, EMX2, ENO1, EPCAM, EPS8, EPS8L2, ERBB2, ERBIN, ERC1, ERGIC1, ERMP1, ERP29, ESYT2, ETF1, ETV6, EXOC4, EXOC6B, EYA4, EZR, F11R, FAF1, FAM107B, FAM20A, FAM20C, FAT1, FAU, FBXL17, FER, FGD4, FGL2, FHIT, FLNB, FNDC3A, FNDC3B, FOS, FOSL2, FOXP1, FRY, FTH1, FTL, FUCA1, FUS, FXYD2, FXYD4, GAB1, GAPDH, GATA3, GCC2, GCNT3, GDF15, GLIS3, GLS, GLUL, GMDS, GNAQ, GNAS, GNB1, GNG5, GNS, GOLGA4, GOLGB1, GOLM2, GPBP1, GPRC5C, GPX4, GRAMD2B, GREB1L, GRIP1, GRN, GSN, GSPT1, GSTM3, GSTP1, GTF2I, GUK1, H1-0, H2AJ, H2AZ1, H3-3A, H3-3B, HACD3, HDLBP, HECTD1, HERC1, HES1, HIF1A, HINT1, HIP1, HIPK2, HLA-A, HLA-B, HLA-C, HLA-DPA1, HLA-DRA, HLA-DRB1, HLA-E, HMGB1, HMGN1, HMGN3, HNRNPA1, HNRNPA2B1, HNRNPA3, HNRNPC, HNRNPDL, HNRNPF, HNRNPH1, HNRNPK, HNRNPM, HNRNPR, HNRNPU, HS6ST1, HSP90AA1, HSP90AB1, HSP90B1, HSPA1A, HSPA2, HSPA8, HSPB1, HSPG2, HUWE1, IER2, IER3, IFITM3, IGF1R, IGFBP2, IGFBP3, IGFBP5, IGFBP7, IL6ST, IMMP2L, INSR, IQGAP1, ITFG1, ITGA3, ITGB1, ITM2B, ITPR2, JAK1, JMJD1C, JPT1, JUNB, JUND, JUP, KANSL1, KANSL1L, KAZN, KCNJ16, KCNK3, KCNQ1, KIAA1217, KIF13B, KIF5B, KLF5, KLF6, KLHL8, KMT2C, KMT2E, KRT18, KRT19, KRT7, KRT8, KSR2, KTN1, LAMB3, LAMP1, LAMTOR5, LAPTM4A, LAPTM4B, LCN2, LDHA, LDHB, LGALS3, LGALS3BP, LIMA1, LIMCH1, LIMS1, LINGO1, LITAF, LMNA, LMO7, LPIN2, LPP, LRBA, LRMDA, LRPAP1, LRRFIP1, MACC1, MACF1, MACROD2, MAGI1, MAL, MAL2, MAML2, MAML3, MAN1A1, MAP4, MAPK10, MBD5, MBNL1, MBP, MECOM, MED13L, MEF2A, METAP2, MGP, MGST3, MIDN, MIF, MINDY2, MKLN1, MMP7, MON2, MORF4L1, MPPED2, MPZL2, MRPL33, MRPS6, MSI2, MT2A, MTDH, MTR, MUC1, MYCBP2, MYH10, MYH9, MYL12A, MYL12B, MYL6, MYO1D, MYO1E, MYO3B, MYO6, MYO9A, MYOF, N4BP2L2, NAA38, NAALADL2, NACA, NAP1L1, NAPEPLD, NBEA, NBEAL1, NCKAP1, NCOA1, NCOA2, NCOR1, NDFIP1, NDUFA1, NDUFA13, NDUFA2, NDUFB2, NDUFB7, NDUFC1, NDUFS5, NEBL, NEDD4L, NEDD9, NF1, NFAT5, NFE2L2, NFIA, NFIB, NFKBIA, NIPBL, NLK, NPAS2, NPEPPS, NPM1, NR3C2, NR4A1, NSD3, NT5C2, NTN4, NUCKS1, NUCLEOLIN, OCIAD1, OOEP, OSBPL3, OST4, OXR1, PABPC1, PABPC4, PACSIN2, PAFAH1B1, PAK2, PAN3, PAPPA, PARD3, PARD3B, PARD6B, PARK7, PATJ, PAX2, PAX8, PCBP1, PCBP2, PCDH7, PCM1, PCMTD1, PCSK1N, PDE1A, PDE4D, PDE4DIP, PDE7B, PDIA3, PDIA6, PDK4, PDLIM5, PDXDC1, PDXK, PEBP1, PERP, PFDN5, PFKFB3, PFN1, PHF3, PHIP, PICALM, PIM3, PKD2, PKHD1, PKM, PKN2, PKP4, PLEKHA1, PLEKHA5, PLEKHA7, PLPP1, PLS3, PLSCR1, PLXNB2, PNISR, PNKD, POLR2L, PPDPF, PPFIBP1, PPIA, PPIB, PPL, PPP1CB, PPP1R9A, PPP2CB, PPP2R3A, PRDX1, PRDX5, PRDX6, PRKAR1A, PRKCA, PRKCI, PRKDC, PRKN, PRRC2B, PRRC2C, PSAP, PSD3, PSMA7, PSME1, PTBP3, PTEN, PTGES3, PTGR1, PTGS1, PTK2, PTMA, PTMS, PTP4A2, PTPN13, PTPN14, PTPRF, PTPRJ, PTPRK, PTTG1IP, PUM1, PUM2, RAB10, RAB11A, RAB11FIP1, RAB11FIP2, RAB2A, RABAC1, RABGAP1L, RAC1, RACK1, RAD51B, RALBP1, RANBP2, RANBP3L, RAP1B, RAPH1, RARRES2, RASD1, RASGEF1B, RB1, RBFOX2, RBM39, RBM47, RBMS1, RBPMS, RBX1, RDH10, REEP3, REEP5, RERE, RHEX, RHOA, RHOBTB3, RHOC, RNF19A, RNF213, RNF24, ROCK2, RORA, RPL10, RPL10A, RPL11, RPL12, RPL13, RPL13A, RPL14, RPL15, RPL17, RPL18, RPL18A, RPL19, RPL21, RPL22, RPL23, RPL23A, RPL24, RPL26, RPL27, RPL27A, RPL28, RPL29, RPL3, RPL30, RPL31, RPL32, RPL34, RPL35, RPL35A, RPL36, RPL36AL, RPL37, RPL37A, RPL38, RPL39, RPL4, RPL41, RPL5, RPL6, RPL7, RPL7A, RPL8, RPL9, RPLP0, RPLP1, RPLP2, RPS10, RPS11, RPS12, RPS13, RPS14, RPS15, RPS15A, RPS16, RPS18, RPS19, RPS2, RPS20, RPS21, RPS23, RPS24, RPS25, RPS26, RPS27, RPS27A, RPS27L, RPS28, RPS29, RPS3, RPS3A, RPS4X, RPS5, RPS6, RPS7, RPS8, RPS9, RPSA, RRM2B, RSF1, RSRP1, RTN3, RTN4, S100A10, S100A11, S100A13, S100A2, S100A4, S100A6, SAMD12, SAP18, SARAF, SASH1, SAT1, SCAF11, SCARA3, SCARB2, SCCPDH, SCIN, SCNN1A, SCP2, SDC4, SDCBP, SEC62, SELENOM, SELENOW, SENP6, SERBP1, SERF2, SERINC1, SERINC2, SERP1, SERPINA1, SESN3, SET, SETBP1, SETD2, SF1, SF3B1, SFPQ, SGK1, SGMS1, SH3BGRL, SH3BGRL3, SHROOM3, SIK2, SIK3, SKAP1, SKIL, SKP1, SLC14A2, SLC16A5, SLC16A7, SLC25A3, SLC38A1, SLC38A2, SLC44A1, SLC44A4, SLC4A11, SLC4A7, SLC5A3, SLC6A12, SLCO3A1, SLMAP, SLPI, SLTM, SMAD2, SMARCA2, SMIM14, SMIM22, SMYD3, SNX2, SOD1, SON, SORL1, SORT1, SOX5, SOX6, SPAG16, SPATS2L, SPCS1, SPCS2, SPIDR, SPINK1, SPINT1, SPINT2, SPP1, SPTAN1, SPTBN1, SQSTM1, SREBF2, SRGAP3, SRGN, SRP14, SRRM1, SRRM2, SRSF10, SRSF11, SRSF3, SRSF5, SSBP2, SSH2, SSR4, ST13, ST14, ST6GAL1, STAG1, STAG2, STAT1, STAT3, STK24, STK3, STK39, STX12, STXBP5, SUMO2, SVIL, SYNE1, SYNE2, SYPL1, SYTL2, TACC1, TACSTD2, TAF15, TAGLN2, TANC2, TAPBP, TAX1BP1, TBC1D5, TBC1D9, TBCA, TBL1XR1, TBX2, TCF12, TCF25, TCIM, TEAD1, TFPI2, TGFBR1, TGFBR3, TGOLN2, THSD7A, TIMP3, TINAGL1, TLN2, TM7SF3, TM9SF3, TMA7, TMBIM6, TMCC1, TMED10, TMED4, TMED5, TMEM123, TMEM131, TMEM165, TMEM176A, TMEM176B, TMEM219, TMEM245, TMEM50A, TMEM59, TMSB10, TMSB4X, TMT1A, TMTC2, TNFRSF11B, TNRC6A, TNRC6B, TNS3, TOB1, TOMM7, TOP1, TOR1AIP2, TPCN1, TPD52L1, TPI1, TPM1, TPM3, TPM4, TPT1, TRAM1, TRIM2, TRIO, TRIP12, TRMT112, TRPS1, TSC22D1, TSC22D3, TSPAN1, TSPAN3, TSPO, TTC3, TUBA1B, TUBB, TUBB4B, TWSG1, TXNIP, TXNRD1, UACA, UBA52, UBAC2, UBB, UBC, UBE2D3, UBE2H, UBL5, UBR5, UBXN4, UCP2, UGT2B7, UQCR10, UQCR11, UQCRB, UQCRH, UQCRQ, USP34, USP53, USP9X, UTRN, VAMP8, VAPA, VEZT, VIM, VMP1, VPS13B, VPS13C, WAC, WDFY3, WFDC2, WSB1, WWC1, WWOX, WWP1, WWTR1, XRCC5, YAP1, YBX1, YPEL5, YWHAB, YWHAE, YWHAZ, ZBTB16, ZBTB20, ZBTB38, ZFAND3, ZFAND5, ZFHX3, ZFP36, ZFP36L1, ZFP36L2, ZFR, ZMYM2, ZMYM4, ZMYND8, ZNF148, ZNF292, ZNF609, ZNF638, ZSWIM6
